Paper: PMC6151216
Source: Rummagene, which extracts columns of genes from supplementary tables. Genes are given as human symbols even where the study used another organism, and not in the table's order.

Column: OMCL2018-4579140.nxml--Selected_protein_activity
Caption: triggered binding to Siah1, an E3 ubiquitin ligase, nuclear translocation, and cell apoptosis [117] (**Table 2**)  Selected protein targets of NOGPCRNF-κBArginase1NSFPLNcTnCβ-Arrestin 2RyRTRPC5PTP1BGAPDH
Genes (6): GAPDH NSF PLN PTPN1 RYR2 TRPC5
